Source: Rummagene, which extracts columns of genes from supplementary tables. Genes are given as human symbols even where the study used another organism, and not in the table's order.

Genes (59): WNK1, TP63, NRG1, SEMA6D, HYKK, COQ8B, TSBP1, IL33, TRIM15, SLC17A3, DBH, EFCAB5, CWF19L1, NPAS3, IRF4, XCL2, ADAMTSL1, RAD52, GABBR1, STN1, ADAR, ZKSCAN4, SHC4, DDR1, OTOP3, MAP3K20, RTN4RL2, SLC44A4, ADAMTS7, TLE3, TERT, CHRNA2, MPZL2, ADGRV1, TP53BP1, CHRNB4, CHRNA5, CHEK2, C6orf15, MUC22, RTEL1, OR2J2, C6orf47, NUMBL, CYP1A2, ZKSCAN3, VSTM1, MORF4L1, EPHX2, MICB, TRIM31, SECISBP2L, CCHCR1, DNAJC5, GALK2, CLPTM1L, BRCA2, CDKN2B, AK5
Column: mmc1.xlsx-S3_Lung_Cancer_PRS_Weights-Unnamed_8

Genes (79): ANK3, SCN2A, PCDH15, PTPRF, CNNM2, SCAI, MAML3, RANGAP1, AKTIP, ZSWIM8, EPHX2, SMIM19, ANKS1B, NRXN1, TMEM17, LMO3, RBM33, NLGN2, CSMD3, ACTN1, PPDPF, KIF26A, PSMA4, DPYD, LRRN2, UBE2E3, PDE1C, ROBO2, MIA, MAPRE3, ALMS1, C1orf21, CAMKMT, CTTNBP2, TTC12, TMX2, OTX2, DRG1, BTN3A2, HAS3, DCC, DRD2, LRRC4C, PDCL3, METTL15, PRKCZ, ZDHHC5, DENND1B, HMGA2, UBXN2A, JADE2, IFT57, DDIT4, MEI1, KIAA1217, FERMT3, SYT6, ZNF804A, TENM2, CAMKV, FAM163B, CHRNA4, STXBP1, CYB5B, TBC1D22A, SLC4A8, ZFHX3, SOX6, NME7, OGDH, NRXN3, SRPK2, CXXC4, PKN2, DEF8, TOM1L2, TCTA, CHCHD3, ZBTB20
Column: mmc1.xlsx-S4_Diff_Quit_PRS_Weights-Unnamed_8

Paper: PMC11583727
